Paper: PMC5204342
Gene lists read by software from the paper's tables and supplementary files (Rummagene). Names were converted to human gene symbols, whatever the organism studied; row order is not kept.

Column: supp_gr.214205.116_Supplemental_Table_S12.xlsx-TFs-Antibody
Caption: Supplemental Material
Genes (158): ARID3A ATF1 ATF2 ATF3 BACH1 BATF BCL11A BCL3 BCLAF1 BDP1 BHLHE40 BRCA1 BRF1 BRF2 CBX3 CCNT2 CEBPB CEBPD CHD1 CHD2 CREB1 CTBP2 CTCF CTCFL E2F1 E2F4 E2F6 EBF1 EGR1 ELF1 ELK1 ELK4 EP300 ESR1 ESRRA ETS1 EZH2 FOS FOSL1 FOSL2 FOXA1 FOXA2 FOXM1 FOXP2 GABPA GATA1 GATA2 GATA3 GTF2B GTF2F1 GTF3C2 HDAC1 HDAC2 HDAC6 HDAC8 HMGN3 HNF4A HNF4G HSF1 IKZF1 IRF1 IRF3 IRF4 JUN JUNB JUND KDM5A KDM5B MAFF MAFK MAX MAZ MBD4 MEF2A MEF2C MTA3 MXI1 MYBL2 MYC NANOG NELFE NFATC1 NFE2 NFIC NFYA NFYB NR2C2 NR2F2 NR3C1 NRF1 PAX5 PBX3 PHF8 PML POLR2A POLR3A POLR3G POU2F2 POU5F1 PPARGC1A PRDM1 RAD21 RBBP5 RCOR1 RELA REST RFX5 RUNX3 RXRA SAP30 SETDB1 SIN3A SIRT6 SIX5 SMARCA4 SMARCB1 SMARCC1 SMARCC2 SMC3 SP1 SP2 SP4 SPI1 SREBF1 SRF STAT1 STAT2 STAT3 STAT5A SUPT20H SUZ12 TAF1 TAF7 TAL1 TBL1XR1 TBP TCF12 TCF3 TCF7L2 TEAD4 TFAP2A TFAP2C THAP1 TRIM28 UBTF USF1 USF2 WRNIP1 YY1 ZBTB33 ZBTB7A ZEB1 ZKSCAN1 ZNF143 ZNF217 ZNF263 ZNF274 ZZZ3

Column: supp_gr.214205.116_Supplemental_Table_S5.txt--tf
Caption: Supplemental Material
Genes (117): ARID3A ATF1 ATF2 ATF3 BACH1 BATF BCL11A BCL3 BCLAF1 BHLHE40 BRCA1 CBX3 CCNT2 CEBPB CEBPD CHD1 CHD2 CREB1 CTBP2 CTCFL E2F1 E2F4 E2F6 EBF1 EGR1 ELF1 ELK1 EP300 ESR1 ETS1 EZH2 FOS FOSL1 FOSL2 FOXA1 FOXA2 FOXM1 FOXP2 GABPA GATA1 GATA2 GATA3 GTF2F1 HDAC1 HDAC2 HMGN3 HNF4A HNF4G IRF1 IRF4 JUN JUNB JUND KDM5B MAFF MAFK MAX MAZ MEF2A MEF2C MTA3 MXI1 MYBL2 MYC NFIC NFYA NFYB NR2F2 NR3C1 NRF1 PAX5 PBX3 PHF8 PML POLR2A POU2F2 RAD21 RBBP5 RCOR1 RELA REST RFX5 RUNX3 RXRA SETDB1 SIN3A SMARCB1 SMARCC1 SMC3 SP1 SPI1 SRF STAT1 STAT3 STAT5A SUZ12 TAF1 TAF7 TAL1 TBL1XR1 TBP TCF12 TCF3 TCF7L2 TEAD4 TFAP2A TFAP2C TRIM28 UBTF USF1 USF2 WRNIP1 YY1 ZBTB33 ZBTB7A ZNF143 ZNF263

Column: supp_gr.214205.116_Supplemental_Table_S4.txt--tf
Caption: Supplemental Material
Genes (133): ARID3A ATF1 ATF2 ATF3 BACH1 BATF BCL11A BCL3 BCLAF1 BHLHE40 BRCA1 CBX3 CCNT2 CEBPB CEBPD CHD1 CHD2 CREB1 CTBP2 CTCFL E2F1 E2F4 E2F6 EBF1 EGR1 ELF1 ELK1 ELK4 EP300 ESR1 ETS1 EZH2 FOS FOSL1 FOSL2 FOXA1 FOXA2 FOXM1 FOXP2 GABPA GATA1 GATA2 GATA3 GTF2F1 GTF3C2 HDAC1 HDAC2 HMGN3 HNF4A HNF4G IKZF1 IRF1 IRF4 JUN JUNB JUND KDM5B MAFF MAFK MAX MAZ MBD4 MEF2A MEF2C MTA3 MXI1 MYBL2 MYC NANOG NFATC1 NFIC NFYA NFYB NR2C2 NR2F2 NR3C1 NRF1 PAX5 PBX3 PHF8 PML POLR2A POU2F2 PRDM1 RAD21 RBBP5 RCOR1 RELA REST RFX5 RUNX3 RXRA SAP30 SETDB1 SIN3A SIX5 SMARCA4 SMARCB1 SMARCC1 SMC3 SP1 SP2 SPI1 SRF STAT1 STAT2 STAT3 STAT5A SUZ12 TAF1 TAF7 TAL1 TBL1XR1 TBP TCF12 TCF3 TCF7L2 TEAD4 TFAP2A TFAP2C TRIM28 UBTF USF1 USF2 WRNIP1 YY1 ZBTB33 ZBTB7A ZEB1 ZKSCAN1 ZNF143 ZNF217 ZNF263
